Gene lists read by software from the paper's tables and supplementary files (Rummagene). Names were converted to human gene symbols, whatever the organism studied; row order is not kept.

Genes (20): APC APEX1 EP300 FEN1 HMGB1 HSPA1A KAT8 NEIL1 NEIL2 OGG1 PARP1 PARP2 PCNA PNKP PRMT1 PRMT6 STUB1 TLE1 WRN XRCC1
Column: v1.xml-Table_2-Proteinabbreviation

Paper: PMC3894524
